Paper: PMC11627363
Source: Rummagene, which extracts columns of genes from supplementary tables. Genes are given as human symbols even where the study used another organism, and not in the table's order.

Column: ppat.1012748.s009.docx-0-Target_genes_for_amplification
Genes (16): ARF4 ATP6V1A B3GAT3 B4GALT1 GALNT18 GALNT5 GALNT8 GOLGA2 HS6ST1 IL6 MGAT2 RAB5A SERPINH1 ST3GAL1 ST3GAL6 TFE3
